Gene lists read by software from the paper's tables and supplementary files (Rummagene). Names were converted to human gene symbols, whatever the organism studied; row order is not kept.

Genes (17): DLAT ATP7B PDHB GCSH MTF1 DBT CDKN2A FDX1 LIAS LIPT1 GLS DLD ATP7A PDHA1 DLST LIPT2 SLC31A1
Column: Table2.XLSX-Sheet1-Supplementary_Table_2_17_cuproptosis-related_genes
Caption: Click here for additional data file

Genes (177): ICAM1 CD40LG CXCL8 CCL3 CCL28 CXCL12 TLR6 NOS1 IFNA17 TLR10 HSPA1B HSPA12A HAVCR2 CXCL13 CD27 LAG3 CD40 CCR5 IRF5 IFNA1 PRF1 CXCR5 NOS2 TNFSF15 CADM1 CD2 IFNB1 DNMT1 HSP90AA1 HSP90B1 CXCL5 MAGEA4 CCR7 HSPA12B TLR4 TP53 IFNA8 IDO1 TLR9 TIGIT IFNG IFNA16 CD226 LAIR1 TLR2 CCR6 PDIA3 NOS3 CRTAM TAP1 ICOS PDCD1 HSPA1A EZH2 TNFSF18 IL1A CXCL3 IFNA2 CCL17 TLR5 CCR10 CXCR2 GZMB HSPA8 ANXA1 CCL19 MICA SLAMF1 KLRK1 VTCN1 CXCL6 CXCL9 CCL22 CXCR3 CALR TNFSF4 ARG1 EDNRB CSF1 SMC3 ARG2 HSPA5 CCL1 TNFRSF25 TLR3 RAET1E CCL5 MDM2 HSPA14 IFNA10 SLAMF7 IL10 TLR7 SLAMF6 B2M IDO2 CXCL1 HLA-A TIMD4 CD58 VSIR CD28 IL4 HAVCR1 TNFRSF18 HSPA2 CCR4 CD48 CD70 SLAMF9 IFNA6 IL12B CXCL2 TLR1 TNFSF14 HMGB1 CD3G KLF2 NECTIN3 CXCL11 HSPA9 TNF CD247 CD274 BTLA IFNA13 CTLA4 ICOSLG CCL21 CCL26 CCL11 IL12A TGFB1 MICB IFNA4 IFNE IL13 IFNW1 CCL20 TNFSF9 HSPA13 SLAMF8 IL1B CXCL10 HSP90AB1 TNFSF8 IFNA14 STAT1 PDCD1LG2 CXCL16 CD3E HSPA4 CD3D HSPA6 CD160 TNFRSF14 IFNA7 IFNA21 LGALS9 ITGB2 TNFRSF9 BIRC5 VEGFA CXCR4 CCL7 CCL2 TLR8 TNFRSF8 NT5C CCL4 IL2 CD244 TNFRSF4 CCL24 IFNA5 CX3CL1 RAET1G
Column: Table4.XLSX-Sheet1-GeneSymbol
Caption: Click here for additional data file

Genes (7): CD3D IFNG IL10 STAT1 TNF CXCR5 CD28
Column: Table4.XLSX-Sheet2-Unnamed_1
Caption: Click here for additional data file

Genes (7): CXCL13 GZMB IRF5 IL1A TGFB1 ICOS CD3E
Column: Table4.XLSX-Sheet2-Unnamed_2
Caption: Click here for additional data file

Genes (7): ICOSLG HMGB1 KLF2 CCL24 CD3G PRF1 IL1B
Column: Table4.XLSX-Sheet2-Unnamed_3
Caption: Click here for additional data file

Genes (7): TNFRSF9 PDCD1 IFNA2 CCL26 ANXA1 ITGB2 CD247
Column: Table4.XLSX-Sheet2-Unnamed_4
Caption: Click here for additional data file

Genes (7): CCL19 ICAM1 SMC3 IFNA1 TNFSF9 CALR CD28
Column: Table4.XLSX-Sheet2-Unnamed_5
Caption: Click here for additional data file

Genes (7): VTCN1 EZH2 IFNA13 CX3CL1 TNFRSF9 CD27 CXCL10
Column: Table4.XLSX-Sheet2-Unnamed_6
Caption: Click here for additional data file

Genes (7): TNFSF9 HAVCR2 IFNA6 CD70 PDIA3 DNMT1 CXCL16
Column: Table4.XLSX-Sheet2-Unnamed_7
Caption: Click here for additional data file

Genes (6): IFNA21 MICA HSPA1A CCR5 VEGFA TNFRSF4
Column: Table4.XLSX-Sheet2-Unnamed_8
Caption: Click here for additional data file

Genes (6): TNFSF4 EDNRB IFNA4 HSPA1B MICB CXCR3
Column: Table4.XLSX-Sheet2-Unnamed_9
Caption: Click here for additional data file

Genes (6): IFNA8 TNFSF14 CD27 BTLA CXCL10 HSPA2
Column: Table4.XLSX-Sheet2-Unnamed_10
Caption: Click here for additional data file

Genes (6): CXCL9 HSPA8 CD40 VSIR IFNA5 CD70
Column: Table4.XLSX-Sheet2-Unnamed_11
Caption: Click here for additional data file

Genes (6): HSPA4 TNFRSF14 CCL20 CD40LG IFNA7 LAG3
Column: Table4.XLSX-Sheet2-Unnamed_12
Caption: Click here for additional data file

Genes (6): IDO1 IFNA14 CXCL11 HLA-A HSPA14 TNFSF14
Column: Table4.XLSX-Sheet2-Unnamed_13
Caption: Click here for additional data file

Genes (6): CX3CL1 IDO2 IFNA16 CD40 B2M HSPA5
Column: Table4.XLSX-Sheet2-Unnamed_14
Caption: Click here for additional data file

Genes (6): CXCL16 ARG1 CD40LG TAP1 IFNA10 HSPA6
Column: Table4.XLSX-Sheet2-Unnamed_15
Caption: Click here for additional data file

Genes (6): ARG2 IFNA17 BIRC5 TNFRSF18 HSPA9 CCR7
Column: Table4.XLSX-Sheet2-Unnamed_16
Caption: Click here for additional data file

Genes (6): HSPA13 CD40LG MDM2 TNFSF18 CCL3 NOS1
Column: Table4.XLSX-Sheet2-Unnamed_17
Caption: Click here for additional data file

Genes (5): CCL4 CD40 NOS2 TNFRSF25 MAGEA4
Column: Table4.XLSX-Sheet2-Unnamed_18
Caption: Click here for additional data file

Genes (6): CCL5 NOS3 TP53 HSPA8 NT5C TNFSF15
Column: Table4.XLSX-Sheet2-Unnamed_19
Caption: Click here for additional data file

Genes (6): HSPA12A HMGB1 TGFB1 CCL21 TNFRSF8 PDCD1
Column: Table4.XLSX-Sheet2-Unnamed_20
Caption: Click here for additional data file

Genes (6): PDCD1LG2 HSPA12B TLR1 CCL11 IL10 TNFSF8
Column: Table4.XLSX-Sheet2-Unnamed_21
Caption: Click here for additional data file

Genes (6): CCL24 CCL28 TLR2 HAVCR1 CD274 HSP90AA1
Column: Table4.XLSX-Sheet2-Unnamed_22
Caption: Click here for additional data file

Genes (6): CXCL12 TLR3 TIMD4 CCL26 HSP90AB1 CTLA4
Column: Table4.XLSX-Sheet2-Unnamed_23
Caption: Click here for additional data file

Genes (6): BTLA HSP90B1 CCL2 SLAMF7 TLR4 CSF1
Column: Table4.XLSX-Sheet2-Unnamed_24
Caption: Click here for additional data file

Genes (6): CXCL8 CCL2 IFNA2 TLR5 SLAMF6 VTCN1
Column: Table4.XLSX-Sheet2-Unnamed_25
Caption: Click here for additional data file

Genes (16): AXL EFNB3 ALKBH2 EXO1 FOXF1 CLDN3 ACTA2 ATM PARP2 CD274 B2M CDH5 DNA2 BLM CD8A CCNH
Column: Table5.XLSX-Sheet1-Unnamed_1
Caption: Click here for additional data file

Genes (16): HLA-A PARP3 GATA6 BRCA2 ALKBH3 LIG1 CDK7 CXCL10 CLDN7 SOX17 MYC FAP ACTG2 CTLA4 FEN1 ATR
Column: Table5.XLSX-Sheet1-Unnamed_2
Caption: Click here for additional data file

Genes (16): CXCL9 HAVCR2 MLH1 SOX9 EME1 TCF12 ADAM12 APEX1 CLDN4 POLD3 CETN2 LOXL2 LIG1 HLA-B SOX18 BLM
Column: Table5.XLSX-Sheet1-Unnamed_3
Caption: Click here for additional data file

Genes (16): CUL4A ADAM19 ROR2 MRE11 VEGFA CDH1 TWIST1 APEX2 MLH3 GZMA BRCA1 PARP1 HLA-C LAG3 MCM2 TEK
Column: Table5.XLSX-Sheet1-Unnamed_4
Caption: Click here for additional data file

Genes (14): MSH2 GZMB VIM CUL4B BRCA2 APLF TAP1 MUS81 CNN1 ZEB1 PARP4 PDCD1 MCM3 TAGLN
Column: Table5.XLSX-Sheet1-Unnamed_5
Caption: Click here for additional data file

Genes (14): ZEB2 TAP2 MSH3 NBN PDCD1LG2 TWIST2 ATM FEN1 TWIST1 MCM4 IFNG DDB1 BRIP1 COL4A1
Column: Table5.XLSX-Sheet1-Unnamed_6
Caption: Click here for additional data file

Genes (12): MCM5 MSH6 CCN2 ATR TIGIT CHEK1 POLD1 WNT5A ZEB1 DDB2 SMUG1 PRF1
Column: Table5.XLSX-Sheet1-Unnamed_7
Caption: Click here for additional data file

Genes (10): ATRIP PCNA MCM6 TBX21 ERCC1 CTPS1 POLD2 NEIL2 ZEB2 CHEK2
Column: Table5.XLSX-Sheet1-Unnamed_8
Caption: Click here for additional data file

Genes (8): ERCC2 APEX2 MCM7 ERCC4 POLD3 RFLNB PMS2 BLM
Column: Table5.XLSX-Sheet1-Unnamed_9
Caption: Click here for additional data file

Genes (8): PCNA POLD1 FANCA POLL BRCA1 ERCC3 FSTL3 POLD4
Column: Table5.XLSX-Sheet1-Unnamed_10
Caption: Click here for additional data file

Genes (8): RAD50 POLA1 ERCC4 HSPB1 BRCA2 FANCC POLD2 HMGB1
Column: Table5.XLSX-Sheet1-Unnamed_11
Caption: Click here for additional data file

Genes (8): APEX1 BRIP1 RAD51 FANCD2 POLA2 ERCC5 POLD3 IGFBP3
Column: Table5.XLSX-Sheet1-Unnamed_12
Caption: Click here for additional data file

Genes (8): POLD1 FANCE RAD51B LIG1 PXDC1 POLD4 ERCC6 CCNH
Column: Table5.XLSX-Sheet1-Unnamed_13
Caption: Click here for additional data file

Genes (8): CDK7 RAD51C RFC1 SEMA7A LIG3 FANCF POLD2 ERCC8
Column: Table5.XLSX-Sheet1-Unnamed_14
Caption: Click here for additional data file

Genes (8): GTF2H1 MPG SH3PXD2A FANCG RFC2 RAD51D CETN2 POLD3
Column: Table5.XLSX-Sheet1-Unnamed_15
Caption: Click here for additional data file

Genes (8): RAD52 TAGLN POLD4 GTF2H2 RFC3 FANCL MUTYH CHAF1A
Column: Table5.XLSX-Sheet1-Unnamed_16
Caption: Click here for additional data file

Genes (8): RAD54B GTF2H3 TGFBI NTHL1 RFC4 FANCM POLE CHEK1
Column: Table5.XLSX-Sheet1-Unnamed_17
Caption: Click here for additional data file

Genes (8): RFC5 POLE2 MLH1 GTF2H4 CHEK2 TNS1 RAD54L OGG1
Column: Table5.XLSX-Sheet1-Unnamed_18
Caption: Click here for additional data file

Genes (7): POLE3 GTF2H5 RPA1 MSH2 CLK2 TPM1 PCNA
Column: Table5.XLSX-Sheet1-Unnamed_19
Caption: Click here for additional data file

Genes (6): RPA2 POLE4 MSH6 DCLRE1C LIG1 POLE3
Column: Table5.XLSX-Sheet1-Unnamed_20
Caption: Click here for additional data file

Genes (6): MUTYH MNAT1 RPA3 DDB1 PRIM1 POLB
Column: Table5.XLSX-Sheet1-Unnamed_21
Caption: Click here for additional data file

Genes (6): POLD1 NUDT1 DDB2 RPA4 PCNA PRIM2
Column: Table5.XLSX-Sheet1-Unnamed_22
Caption: Click here for additional data file

Genes (6): DUT POLD1 RFC1 SSBP1 POLD2 PALB2
Column: Table5.XLSX-Sheet1-Unnamed_23
Caption: Click here for additional data file

Genes (6): SSBP1 RFC2 POLD2 ENDOV POLE PARP1
Column: Table5.XLSX-Sheet1-Unnamed_24
Caption: Click here for additional data file

Genes (6): POLE2 PARP2 ERCC1 RFC3 POLD3 TOP3A
Column: Table5.XLSX-Sheet1-Unnamed_25
Caption: Click here for additional data file

Genes (6): NEIL3 ERCC2 POLD4 RFC4 PARP3 TOP3B
Column: Table5.XLSX-Sheet1-Unnamed_26
Caption: Click here for additional data file

Genes (6): POLE PMS2 RFC5 POLE4 ERCC3 XRCC2
Column: Table5.XLSX-Sheet1-Unnamed_27
Caption: Click here for additional data file

Genes (6): POLD4 XRCC3 POLD1 POLE2 ERCC4 RNASEH1
Column: Table5.XLSX-Sheet1-Unnamed_28
Caption: Click here for additional data file

Genes (5): POLE RNASEH2A ERCC5 UNG POLE3
Column: Table5.XLSX-Sheet1-Unnamed_29
Caption: Click here for additional data file

Genes (5): ERCC6 RNASEH2B POLE4 PRKDC XRCC1
Column: Table5.XLSX-Sheet1-Unnamed_30
Caption: Click here for additional data file

Genes (5): RNASEH2C ERCC8 RAD51C NEIL1 RAD23A
Column: Table5.XLSX-Sheet1-Unnamed_31
Caption: Click here for additional data file

Genes (28): ACAP1 AIF1 ASGR2 B3GAT1 CBX6 ACADM AICDA ADRM1 ATM ASB2 GIPR AKT3 IL17A CCR2 ACP5 CCL3L1 BTN2A2 ADAM28 ADAMTS3 ABAT CD70 CD22 ACTN4 ABCD1 ABHD3 AIM2 CYP27A1 CREB5
Column: Table3.XLSX-Sheet1-Unnamed_1
Caption: Click here for additional data file

Genes (27): DAB2 CCNA2 CASP3 AHSA1 CD72 CD14 TBX21 BIRC3 SMCO4 DDX55 AXL AHCYL1 CD101 CFP CSRP2 CYBB AQP9 AHNAK CCL1 IL17RA CDA C1QC CDK5R1 ADAM12 CD180 CPA3 APOL3
Column: Table3.XLSX-Sheet1-Unnamed_2
Caption: Click here for additional data file

Genes (27): CD79B CD109 DAPK1 CAPG CDKN3 ARHGAP10 CD2 C5orf15 NIBAN3 C1GALT1C1 CHST15 IRAG2 CLEC5A ALDH1A2 ADAM8 ADCY9 CMA1 DYRK2 BST2 BRIP1 ASGR1 C2CD4A DDX17 CASQ1 PDCD1 CCL14 BTN3A2
Column: Table3.XLSX-Sheet1-Unnamed_3
Caption: Click here for additional data file

Genes (28): CD300E DLC1 S100A12 CD86 C1orf54 ALDH3A2 HIGD1A F13A1 AHCYL2 CLCN5 FOXP3 ATP10D FCRL1 AQP3 FOSB CD1D CCL23 CNPY3 CDH2 CCT6B BLK CTSG CCL20 BCL6 CDHR1 RPL37A C2CD4B CCL3L3
Column: Table3.XLSX-Sheet1-Unnamed_4
Caption: Click here for additional data file

Genes (28): CNPY4 ENPP1 IDH3A FCER1G CRTAM NOTCH3 DCAF12 CCL4 PGGHG CD37 CD207 APOBEC3A RRP12 CCL26 DNAJC12 CARD8 DARS1 CXCR4 ARHGAP15 ALDH9A1 ALCAM CD200 ITGA4 CD19 CA2 UPK3A C3AR1 FCRL3
Column: Table3.XLSX-Sheet1-Unnamed_5
Caption: Click here for additional data file

Genes (28): CD83 L1CAM DYNLL1 DRC2 MS4A1 FCGR3B DOCK9 AKR7A3 IL3RA CCL18 FCGR2A CCL5 CREB1 B3GALNT1 CASP5 FCRL5 CSF2RA CPM GPR183 DUSP6 BMI1 CD300LB CD302 ALOX15 CCR5 CD3D FCER1A ACTG1
Column: Table3.XLSX-Sheet1-Unnamed_6
Caption: Click here for additional data file

Genes (28): FCRLA CTSZ CD160 CCNB1 ANXA5 FCGR2B BZW2 GPRC5C LIPA TNFRSF17 EXOSC9 GPR137B FCN1 NR4A3 FGF7 CNR1 AMT CD3E CD209 GNAI1 MMP25 CD84 BBS12 MAGED1 FCRL4 ATP5F1B CEACAM3 CRTC2
Column: Table3.XLSX-Sheet1-Unnamed_7
Caption: Click here for additional data file

Genes (26): CD3G LAMP3 FKBP4 IL17C GRIN1 FCGR3A LRP1 ATP6V1B2 CRTC3 CD63 NUCB2 CD55 ARL1 ATP5MG FTL CXCL1 CNR2 BST1 FGF2 MYC EZH2 HDAC9 ST3GAL6 CCR7 HAL CD33
Column: Table3.XLSX-Sheet1-Unnamed_8
Caption: Click here for additional data file

Genes (28): RUNX2 GNG7 HLA-DQA1 HLA-E FERMT3 EIF1 DEPDC5 NRP2 CYTH1 GPR18 CFL1 DUSP2 LRRC42 HDGFL2 INKA2 GLUD1 CD69 IL17F CD36 CFLAR GDE1 CD151 OFD1 ATIC COL4A1 ATP6V1A HSPA6 CSF2
Column: Table3.XLSX-Sheet1-Unnamed_9
Caption: Click here for additional data file

Genes (28): MARCO OSBPL1A ATP5F1A ESCO2 BCL2L1 CYLD ITGA9 EIF4A1 SORL1 OGT FFAR2 DAXX CEBPA DAZAP2 GPSM3 IL17RC CD47 GM2A IL34 KRT86 CDK5 CMKLR1 KLRC1 HVCN1 PORCN CD8A MICAL3 PDE6C
Column: Table3.XLSX-Sheet1-Unnamed_10
Caption: Click here for additional data file

Genes (28): MAK MLST8 IL17RE FPR1 CAPZA1 SPIB C1QB PKD2L2 DGKH RNASE3 ETS1 PSMC4 IL18BP CETN3 GUSB SOX5 FUT4 PDIA4 ADA2 IL10RB CTBS RUBCN ELMO2 MMP12 PDE4B CD48 NCOA4 DAPP1
Column: Table3.XLSX-Sheet1-Unnamed_11
Caption: Click here for additional data file

Genes (27): GPR65 FCRL6 DLL4 STAT5A CXCR1 NEFL LILRA5 SNURF KLRF1 PHLDA1 IL1RN ICAM2 CSE1L CLEC10A SERTAD2 HLA-DOB ELMOD3 FPR2 FYN NCF1 EXO1 MNDA IL23A UPP1 CD52 IL4R S100A4
Column: Table3.XLSX-Sheet1-Unnamed_12
Caption: Click here for additional data file

Genes (26): STEAP4 DPYD GLIPR1 SIRPA ITGAL RDX FLT3LG GEMIN6 PLA2G4A CLEC4A IL21R EXOC6 LGALS1 ENTPD5 CD53 HIVEP2 STAT5B PDGFRL SIGLEC8 MRC1 SPCS3 IL32 IL5RA ILDR1 NOL11 FRAT2
Column: Table3.XLSX-Sheet1-Unnamed_13
Caption: Click here for additional data file

Genes (28): P2RY14 ERBB3 GNLY CD59 GSS LONRF3 GZMM GPR27 METTL21A PTGS1 MGAM CSF1R MARCKSL1 LAMP2 KIR2DS1 MAPK7 CCNA1 TLR9 RAB27B ITGAM PNOC TMED2 SLC6A4 P2RY10 IARS1 RRAGD NTRK1 MS4A6A
Column: Table3.XLSX-Sheet1-Unnamed_14
Caption: Click here for additional data file

Genes (27): ENG BTNL8 FCRL2 F11R ITK KLHL7 REPS1 IFITM2 RARA TACSTD2 SH2D6 CEACAM8 PTGS2 CTSS MBP PARVG HAPLN3 LILRB5 PELO TOGARAM2 C5AR2 SP100 CD6 RBMS3 KIR2DS2 DACH1 GPT2
Column: Table3.XLSX-Sheet1-Unnamed_15
Caption: Click here for additional data file

Genes (26): SCG2 TNIP2 FCAR CD68 KLRG1 NOS2 MMP15 GZMA RNASE2 KIR2DS5 CXCR2 RNF125 CLIC2 KIF11 HLA-DMB INPP5F TXNIP DAPK2 PSAP SYNM BACH2 PLEK RNF128 KRT80 EGR3 ITGB1
Column: Table3.XLSX-Sheet1-Unnamed_16
Caption: Click here for additional data file

Genes (26): SIGLEC1 LAMC1 CR2 STAP1 TNFRSF10C ADGRE3 TMPRSS3 CAVIN2 PRSS23 GZMH PNPLA6 MS4A2 CD7 PILRA HLA-DPA1 IGF1 ABCA1 KNTC1 ITGB2 HSPA4 DPP4 CYRIA RAB38 SRA1 COX7A2L PTGER2
Column: Table3.XLSX-Sheet1-Unnamed_17
Caption: Click here for additional data file

Genes (23): KLF5 BASP1 PLAU LCORL PTGIR PTGES2 FASLG SIGLEC14 GZMK ABCB1 TMBIM6 ITGA2B TNFRSF6B HSPB6 HLA-DPB1 CD96 GATA3 LRRC32 TAGAP CREB3L4 TCL1A TNFRSF11A NUF2
Column: Table3.XLSX-Sheet1-Unnamed_18
Caption: Click here for additional data file

Genes (23): ST8SIA4 S100A8 CSF1 PRC1 FCGR1A ISM2 IL2RB BIRC5 IGSF6 PQBP1 TREM1 AKNA ADAMTS12 MC5R CSF3R GABARAP TOX4 LMNB1 ZCCHC2 LSP1 CFHR3 SIGLEC6 IFI16
Column: Table3.XLSX-Sheet1-Unnamed_19
Caption: Click here for additional data file

Genes (21): MICA ITIH2 CHRM3 HK3 UBA52 STAB1 CDC25C LIME1 CSNK2A2 TAL1 PSAT1 NDUFB9 SLC18A2 ARHGAP25 TREML1 FN1 ANK1 S100A9 LCK TEX264 GPX1
Column: Table3.XLSX-Sheet1-Unnamed_20
Caption: Click here for additional data file

Genes (20): PKM MPL KRT23 IKZF1 VNN1 CDC7 LTK KDM4C CSTA CLEC7A ULBP1 RGS1 FSTL1 RHOA AMPD2 NCAM1 MPZL1 CCL21 ANKRD22 TFEC
Column: Table3.XLSX-Sheet1-Unnamed_21
Caption: Click here for additional data file

Genes (18): PROK2 RTKN2 TIPIN FABP1 SLC25A37 NKG7 CSTB CD27 CLTB NCR2 CENPF B3GALT2 KIR2DS4 SFXN3 FES COL23A1 FUCA1 NFKBIA
Column: Table3.XLSX-Sheet1-Unnamed_22
Caption: Click here for additional data file

Genes (18): CTPS1 NPL C1orf162 SETD7 CAMTA1 COL4A4 CXCR6 CD38 TNFSF14 KIRREL3 TPK1 RALB GBP3 FABP5 PIK3IP1 SIRPG SAMSN1 NRP1
Column: Table3.XLSX-Sheet1-Unnamed_23
Caption: Click here for additional data file

Genes (17): CCR9 PDCD1LG2 TREML4 GLS2 SDCBP CTSD PTRH2 RETNLB DHFR FADD UQCRB SIK1 CLEC17A FZD2 SMAD4 COL5A3 SELL
Column: Table3.XLSX-Sheet1-Unnamed_24
Caption: Click here for additional data file

Genes (17): PDCD6 USP9Y NFATC2IP VNN2 TRIB2 EVI5 MFAP3L STX4 TRAT1 DAB1 TIMM13 FST RNF141 CLEC9A GASK1B CD40 GRB2
Column: Table3.XLSX-Sheet1-Unnamed_25
Caption: Click here for additional data file

Genes (14): WIPF1 SEC14L1 LST1 GATA2 PTGDR2 XPO6 TRADD HNMT ZAP70 PRDX1 GSTA4 MINPP1 DLEU7 MICB
Column: Table3.XLSX-Sheet1-Unnamed_26
Caption: Click here for additional data file

Genes (13): MSRB1 ZCRB1 DOC2B SLC15A3 HELLS VIM CLEC4C RAE1 IFT80 RPS24 GMPR KIR2DL1 BCL2
Column: Table3.XLSX-Sheet1-Unnamed_27
Caption: Click here for additional data file

Genes (11): EMP1 CDC5L EMP3 CD4 RPS7 KIR2DL3 IL26 RAET1E TNFAIP2 HDC XRCC6
Column: Table3.XLSX-Sheet1-Unnamed_28
Caption: Click here for additional data file

Genes (10): CD300LF UBD KIR3DL1 FGF18 LAIR2 F12 RPS9 SIGLEC7 NME8 HEY1
Column: Table3.XLSX-Sheet1-Unnamed_29
Caption: Click here for additional data file

Genes (9): FURIN FUT5 KIR3DL2 ABTB1 SIGLEC9 DBNL ACTR3 HOXA1 FRMD4A
Column: Table3.XLSX-Sheet1-Unnamed_30
Caption: Click here for additional data file

Genes (9): FZR1 NCR1 CCL13 CRYBB1 KLHL21 TYRO3 RAB1A HS2ST1 GAB3
Column: Table3.XLSX-Sheet1-Unnamed_31
Caption: Click here for additional data file

Genes (7): GATM HRH1 FOSL1 CHST12 HS3ST1 PHRF1 SLA
Column: Table3.XLSX-Sheet1-Unnamed_32
Caption: Click here for additional data file

Genes (7): WNT5B CLIC3 TSLP BCL11B GFPT2 HLA-DQA2 IGFBP5
Column: Table3.XLSX-Sheet1-Unnamed_33
Caption: Click here for additional data file

Genes (6): SIGLEC5 SLC7A7 KANK2 GPR25 IVNS1ABP CDH3
Column: Table3.XLSX-Sheet1-Unnamed_34
Caption: Click here for additional data file

Genes (6): LDB3 MYL6B GREM2 SLAMF9 SPP1 KIR2DL2
Column: Table3.XLSX-Sheet1-Unnamed_35
Caption: Click here for additional data file

Paper: PMC9428515
